Source: Rummagene, which extracts columns of genes from supplementary tables. Genes are given as human symbols even where the study used another organism, and not in the table's order.

Genes (77): CA1, LACTB, HMOX1, ACHE, ADRB2, ESR1, IL3, CYP17A1, NOS3, CASP3, ALOX15, CYP3A4, LGALS3, CDK1, PIK3CG, XDH, UGT1A9, UGT1A3, JUN, POLB, CSF2, VCAM1, ABCB5, SELE, PTGS2, UGT1A8, PTGS1, MEN1, KCNH2, ATM, NOS2, MAPT, ABCB1, CA9, PPARG, ABCB11, MAPK8, AR, DPP4, DNMT1, IL6, MMP1, ALOX12, SLC6A4, PRKACA, CYP51A1, TNF, ABCC1, BCHE, SLC6A3, GSTP1, APOB, TP53, INSR, SLC6A2, AKR1A1, F2, NR1I2, AKR1B10, F7, MMP2, NR1H2, TOP2A, PTAFR, SERPINE1, CAT, MAOB, LDLR, HSP90AB1, ALOX5, BCL2, TYR, HMGCR, CYP1A2, CA2, RXRA, PON1
Column: 12906_2020_2925_MOESM1_ESM.doc-1-Table_2_Common_targets_between_PRA_and_IDA_2; 12906_2020_Article_2925.nxml--Gene_name
Caption: Additional file 1: Table 1. Candidate active ingredients of PRA; Table 2. Common targets between PRA and IDA; Table 3. Correlations between components and targets

Paper: PMC7189569
